Source: Rummagene, which extracts columns of genes from supplementary tables. Genes are given as human symbols even where the study used another organism, and not in the table's order.

Genes (5): C1QB PLA2G4F C1QC C3AR1 PLA2G2A
Column: JOPH-2025-6121757-s003.xlsx-Sheet1-Table_S1_The_sequences_of_qPCR_primers

Genes (88): SLC1A7 MSR1 HRNR MMP10 SPARCL1 GOLGA8M PNPLA5 CES3 E2F2 VCX3B ABCA12 SPNS1 GPR151 LPAR1 BOLA2B PRRT4 GSDMA LRRN2 BCL2L10 C5orf46 SLFN11 TBC1D3K RNF212 TSPAN11 EVI2B MMP3 CYTIP SPANXB1 MYH16 GABRP ACTBL2 PODN TRIM31 GPR146 MS4A7 CA9 NUTM2B PKP1 CRNN MUSK CDH7 DEGS2 TRPC3 ACOXL ANPEP H2AP GRIN2B SSC5D HMSD HSPB3 DCHS1 COL16A1 CNGA4 DSC1 C7orf57 NKX6-1 LRRC63 ONECUT3 CLEC14A FLG2 FLG KRT3 LMX1B CD34 TMEM273 EN1 MAP2K6 ALPK2 HTR2C CYP2S1 MYOZ1 ADAP1 ANO2 GREB1 ADAM20 TSPYL5 ACKR2 GRM5 PLA2G2A CAPN6 AQP6 GDNF CAND2 SEMA5B EPHA3 STAB1 LIN7A IL33
Column: JOPH-2025-6121757-s001.xlsx-DEG_H2O2_vs_Ctrl-Table_S2_The_differentially_expressed_genes_in_the_comparison_of_H2O2_vs_Ctrl

Genes (273): TMEM45B SYT8 NCF1 GJB4 NEURL2 SLC14A1 RHOV CCL5 TEX15 LILRB4 PALM3 SLC38A5 LAIR1 AGR2 MALL TACSTD2 IPCEF1 CSTA FGFR2 AKR1B10 CD300LF PSCA PWP2 IRAK3 MMP10 SRGN SLA IKZF3 TUBA3E RAB25 ATP2A3 KRT5 VGLL1 TMEM40 DUSP2 P2RY8 GJB3 ABO LCP1 FAM3D VWA1 CSF3R CA12 WT1 IVL DOK2 NKX2-1 HOXA5 ADH1C FHDC1 GRHL3 CYP4B1 MACC1 TP63 PTPN7 MYCL A1CF TMEM255A KDF1 FAM3B DYNLT5 TFF1 BIN2 SPN DLX5 KMO KRT19 F13A1 NGEF TMEM278 IL31RA POF1B LGSN SASH3 A2M EPHX3 PIK3CG MATN1 NPIPA7 IKZF1 ZNF750 SLITRK6 PI3 GJB6 COL1A2 PPP1R27 RCSD1 TAC3 FGD5 SNCG INPP5D ILDR2 PLA2G2A FES DSG3 PARVG NLRP3 SAMSN1 CCR7 TAGAP VIPR1 COL17A1 EVPL LRG1 AQP3 MAL ALOX5AP KRT4 GCK S100P THBS2 CXCL1 S100A14 CSF1R SLC52A3 GYPC PECAM1 MS4A8 CARD11 GFI1 SIGLEC1 KCNQ1 CAPNS2 SPON2 EMILIN2 ACOXL FBP1 SNX20 PREX1 SYTL1 LYPD3 MSMB BNC1 BTBD16 CSF2RB CCR2 SCNN1B NUTM2B RNF43 MNDA RET MS4A6A QPRT ESRP1 KRT17 CD38 PROM2 MYBPC1 CD4 C1QC GPX2 VANGL2 ITGAL OVOL1 CD244 GPR15LG TNFRSF1B IL4I1 CRISP3 PLEK CDH26 FCGR3A ABCG4 TNS4 ARHGAP25 ESRP2 HOPX GGTA1 SPI1 GGT6 PRAME CD209 ADAM28 CD1D SERPINB5 CCR1 MYO1F SLC2A5 MLXIPL LYZ TSHZ2 ZNF704 VAV3 ARPP21 EHF COL16A1 ACKR2 STAR FABP4 ARHGAP15 FCER1G PADI3 RUBCNL SLC35F1 NCAM2 FGF7 GJB5 JCHAIN MPZL2 SLC1A3 CMPK2 BCHE IRF8 NRROS CYP4F8 UGT1A1 DCN LILRA2 FERMT3 UPK2 BTK TMEM154 LUM MAP4K1 GABRQ C1QB C3AR1 HOXD3 GSTM2 FRMPD2 NCF2 CTSG SDR42E1 GCNT7 WDFY4 HAVCR2 HCK CKMT1B NCKAP1L PLA2G4F AKR1C1 RAB7B ANXA10 BMP7 LAPTM5 NPTX1 SPRR3 MTSS1 ABCB4 RNF212 KRT20 P2RX3 RUNX3 HBB SSUH2 SLC38A4 MPEG1 CLEC11A C1orf116 ALX4 CLDN7 ANPEP SCUBE1 CACNA1H TBX3 PLBD1 UBXN10 ITGB2 ACSM6 CHRFAM7A GDA AZU1 ARHGAP30 PRKCB MGP COXFA4L2 KPRP HSD11B1 ELANE ZBTB7C CORO1A TNFSF10 OASL
Column: JOPH-2025-6121757-s002.xlsx-DEG_H2O2_Caffeine_vs_H2O2-Table_S3_The_differentially_expressed_genes_in_the_comparison_of_H2O2_Caffeine_vs_H2O2

Paper: PMC12767078
